Source: Rummagene, which extracts columns of genes from supplementary tables. Genes are given as human symbols even where the study used another organism, and not in the table's order.

Genes (118): AP1B1, TTLL1, SPIN2B, GPC3, SOCS7, FAM161B, TMX4, PIGT, PPP1R12C, DOC2B, ABHD8, NIP7, ZNF549, RNF152, PRSS36, CHM, PLPPR3, CYGB, JSRP1, TUBB4A, PRR19, ATP6V0A1, OSBP2, SSTR2, ADNP2, TUBG2, ARSL, CRB3, CSNK2A1, MINAR1, GSK3A, NRG4, ARHGDIA, KLK5, KCNK15, CABLES2, HSD11B1L, WNK3, HTR2C, ITPKA, NOVA2, GRIN2A, CSDC2, YWHAH, PVALEF, ACACA, ST13, CCNE1, LONP1, ZNF430, SPOP, CHODL, RTF1, RALGAPA1, PDZD9, AKAP1, MAPK3, OR7D2, APPBP2, PNMA3, DIAPH2, GSS, RTN4RL1, SMIM10L2A, VN1R1, KCNC3, AP1S2, CDR2, CLTCL1, ZNF222, RNMT, VAPA, YIPF2, ZNF529, CDYL2, RAB9B, ZNF772, CORO6, FBXO31, SPRY3, MED26, DKC1, PNPLA3, SEC14L6, TINCR, HPS4, KCNS1, RAP1GAP2, MMP15, NPEPPS, MYBBP1A, RPRML, TMEM266, MN1, DNAAF9, SRXN1, CRYM, CACNG5, ZFP3, TM2D3, TIGD7, PIP5K1C, ZNF512B, MCOLN1, CPEB1, CYTH2, SHANK3, TMPRSS9, ASB16, POLR2E, VPS39, SLC8A2, ZNF668, FBXW9, TTC19, LDAF1, DESI1, TNPO2
Column: elife-70779-fig8-data2.xlsx-Raw_enrichment_results-Unnamed_1632
Caption: of the adjusted p-value of each term. See also Figure 8—source data 1 and **Figure 8—source data 2**  Enrichment results of the genes in the consensus module (colored ‘turquoise’)

Genes (118): CRYM, TRIM72, SYT5, ZNF229, CENPN, FGF13, RPH3AL, TADA2A, P2RX5, TMPRSS9, ATF7IP2, CBARP, METTL2A, TNFSF9, ALOX15, SEPTIN5, PDZD9, MCAT, APP, ATRN, HPRT1, ACR, MEI1, PRSS8, ZNF416, ESCO1, DDA1, ARNT2, CIC, ZNF382, MTMR4, LTK, TMEM266, SGSM2, TNFRSF11A, MLX, NUP88, KPNB1, GARIN5A, CNTNAP1, ZNF567, LONP1, CAMSAP3, RTBDN, EEF2K, KLHL13, MAFG, NAPG, ZNF106, WFDC2, LMTK3, MN1, SAMD10, GNG7, MPP1, RIMS4, PLCB1, FAM117A, PNMA6A, PPP5C, SCRT2, ZNF714, TMUB2, ZNF772, ARHGDIG, RFPL2, EPOP, COQ6, TIMM29, DBNDD1, JPH3, RBBP7, TJP3, FGD1, NEFH, ZXDB, GID8, SLC35E4, ZNF559-ZNF177, KLK10, L3MBTL2, MED16, SAFB, INPP5J, SLC6A4, ITPKA, CENPV, DESI1, SAMM50, MXRA7, ARSF, FSCN2, DIAPH2, ZIK1, TMEM38A, HS3ST2, CACNG4, TMED6, PITPNB, BRMS1L, COG1, ZFY, CFAP20, PEAK1, KPTN, ACOT8, PCDH19, TNPO2, ANKRD27, ZCCHC18, MMP24OS, AP3B2, C2CD4C, TMEM145, ZNF48, ZNF174, TUBB4A, MLLT1
Column: elife-70779-fig8-data2.xlsx-Raw_enrichment_results-Unnamed_1633
Caption: of the adjusted p-value of each term. See also Figure 8—source data 1 and **Figure 8—source data 2**  Enrichment results of the genes in the consensus module (colored ‘turquoise’)

Genes (117): ZNF875, KCNS1, ASPDH, ZNF562, R3HDM4, PAFAH1B3, EEF2K, PGAP6, SHC2, DOC2B, HEMK2, CACNG1, PLCB4, TNFSF9, PYDC1, TLK2, TTLL12, REPS2, PIP4K2B, PRSS36, ZNF829, EIF4ENIF1, RANGAP1, RTBDN, PWWP3A, DUSP14, ARHGEF9, TDRD12, TEKT5, ARVCF, GLTPD2, JMJD6, IDH3A, NAPA, THOC5, IGLON5, AFG3L2, PITPNB, RSPO4, SULT2B1, PARVB, MEI1, PSPN, ZNF530, SIN3B, KAT7, ZCCHC12, ARHGDIA, ZNF689, PNMA8C, NLGN4X, ADISSP, CLEC4G, CTSA, POLR3E, MCOLN1, SYN3, TCEA2, PDZD9, GTPBP3, SREBF2, RPAP1, MMP24, MATK, SMARCA4, ZNF493, CDH13, USP31, CSTF2, TMEM74B, LTK, ZCCHC2, PCDH19, MAGED2, RADX, CSNK2A2, ZNF597, SSTR1, XBP1, ZNF549, RAB37, PNMA6F, HOMER2, NF1, ZNF287, PPM1E, LDOC1, MLLT1, PPP6R1, KLHDC4, RETREG3, PABIR2, RPAIN, BRCC3, MEGF8, OSBP2, LIN52, BECN1, DIRAS1, CAMKK1, RUNDC3A, FRMPD3, LIAT1, ZSWIM3, CEMIP, HSD11B1L, TBKBP1, ASMTL, MNT, NOTUM, ZNF180, LRRC57, PEAK1, TERF2, SLC35D4, MAST1, CHRNA4
Column: elife-70779-fig8-data2.xlsx-Raw_enrichment_results-Unnamed_1634
Caption: of the adjusted p-value of each term. See also Figure 8—source data 1 and **Figure 8—source data 2**  Enrichment results of the genes in the consensus module (colored ‘turquoise’)

Genes (120): SHROOM2, OPRL1, ZNF551, TMEM74B, RTL8B, FBXL19, NOB1, TBC1D3L, CTU2, PRPS1, ZNF134, DDX3Y, SLC25A23, ZNF875, WFDC2, NHS, FARSA, RWDD2B, LASP1, ZNF843, RMC1, FAM171A2, TBC1D8B, APC2, PISD, KCNQ2, AMER1, LAMP5, UNC13A, TRIM72, PSPN, NECAB2, VSIG10L, RAP1GAP2, SREBF2, ZC3H7B, BRSK1, DBP, PNMA8A, THOP1, ATP2A3, TVP23A, MADCAM1, SNPH, TUBG1, TMLHE, HAUS2, ZSWIM9, LRRC4B, ZNF335, FADS6, SEH1L, SPC24, ZNF416, MRPL10, RPAP1, RTL6, CCDC144A, PVR, PTGES3L, CYB561, MAST1, STEEP1, RPH3AL, LINGO1, NIPSNAP1, INPP5J, KISS1R, CDC25B, TRMT2B, DNAJA4, ITGA3, ATP2B3, FAAP24, AFF2, CDR2, LARGE1, PRR36, MAFG, STS, MPPED1, TLNRD1, DRP2, MCOLN1, IFT38, VPS53, MINK1, CTSA, PRR19, POLR3E, SEC23A, RAB39B, OCEL1, BTBD1, SEPTIN3, RAB11FIP3, XBP1, CAMSAP3, GINS3, TRO, TRIM37, PHLDB3, PITPNM3, ZFR2, LONP1, ZNF569, SPAG4, MFSD11, RAC3, TANGO2, LRRC37B, PIN1, ZNF208, CDH7, EARS2, EEF2K, RASL10A, PSMD12, VPS39, SYNDIG1L
Column: elife-70779-fig8-data2.xlsx-Raw_enrichment_results-Unnamed_1635
Caption: of the adjusted p-value of each term. See also Figure 8—source data 1 and **Figure 8—source data 2**  Enrichment results of the genes in the consensus module (colored ‘turquoise’)

Genes (120): TUBG2, MAGEH1, RAB3D, NF2, RBM12, RHOT1, POLR2E, KLK5, SMG8, SLC38A8, KCTD2, STX1B, ZNF335, RTL8C, RUNDC1, C17orf107, TCF20, CLEC16A, HAS1, NDRG4, TMLHE, P2RX5, SP6, ATCAY, ANKRD29, SHANK1, ANKEF1, TOMM40, EXOSC6, ZNF569, AP5S1, MAP1S, TIMM8A, CLCN4, ZIK1, ZNF106, ACE, HS3ST2, LASP1NB, IDS, PYDC1, ZNF551, TMEM145, CDR2, KIAA0753, TGFBR3L, SULT4A1, TOM1, MLLT1, SIRPB1, DBF4B, SLC25A23, FRMPD3, SLC12A5, VPS39, TMX3, CA11, LOC102724594, CAMSAP3, KPNA2, LTBP2, DRG1, SCML2, TM6SF1, PLD6, PLK5, AP1B1, TNFRSF13C, STARD5, NOTUM, CTSA, TMEM62, ZNF91, ABHD8, TEF, ZNF570, CRB3, SPRY3, LIAT1, TK1, SLX4, SNPH, RNMT, CALR, PDK2, SOCS7, IDH3A, EEF1A2, UBFD1, UBE2G1, TSC22D3, YWHAH, RUSF1, PIGQ, PNCK, PNMA8B, WDR88, FARSA, SHROOM2, ZNF554, ZNF74, AR, POLR3E, CRABP1, UBE2S, FASN, CDT1, TMEM143, TMSB4Y, TRAPPC6B, CLEC4G, CCT8, ZNF575, ZNF671, HCN2, NKRF, GEMIN4, RASL10A, SHFL, NUP50
Column: elife-70779-fig8-data2.xlsx-Raw_enrichment_results-Unnamed_1636
Caption: of the adjusted p-value of each term. See also Figure 8—source data 1 and **Figure 8—source data 2**  Enrichment results of the genes in the consensus module (colored ‘turquoise’)

Genes (118): CBFA2T3, NALF2, RAD23A, PNPO, PLXDC1, LRP3, PANK2, FLCN, TTC39C, REXO1, LOC122526780, SIRAL2, ADAM11, RAB40C, CALM3, RAC3, GRIK1, RBM11, PLPPR2, CDH22, ZNF556, KCNH6, PNPLA5, RBFOX2, ZNF675, DNAJA4, SAMD14, STMN3, FKBP1A, ZNF530, SMIM10L2A, GOT2, ZFY, SPNS2, TMEM185A, AP1B1, ZNF671, RRP7A, RNF113A, ST3GAL2, SYNGR4, SMIM45, LRRC57, CBARP, ANGPTL6, MEGF8, CNTNAP1, CABP7, CHRNA5, ZNF843, PDZD4, FBXO33, SNAPC2, CSDC2, ZNF668, CSNK1D, CALR, ZNF628, ZNF335, ZNF106, ZNF519, KLK7, CCNDBP1, SLC12A5, KLK10, GEMIN7, ZNF814, MSL3, RMI2, HS3ST2, ACSL4, SCARF2, SH3KBP1, PRR36, PHF20, CAMTA2, VPS53, ARMC7, USP31, PSPN, POLRMT, DDA1, RFPL2, MBTPS1, GLOD4, SNAP25, CAMKK1, KRABD5, MEX3B, SIRPA, DCTN5, TUBB4A, DESI1, ZNF615, GDPD1, AREL1, GLA, XRCC1, FUT1, ZSCAN2, NMRK2, EIF4ENIF1, INSL3, PGS1, PRPS1, ARSG, VAT1, SPRY3, EPOP, ZNF793, NEFH, CLEC4G, TRAP1, USP51, HCCS, CDR2, C17orf75, DOK6
Column: elife-70779-fig8-data2.xlsx-Raw_enrichment_results-Unnamed_1637
Caption: of the adjusted p-value of each term. See also Figure 8—source data 1 and **Figure 8—source data 2**  Enrichment results of the genes in the consensus module (colored ‘turquoise’)

Genes (118): SLC25A41, ACSL4, NMT1, LRRC57, SNN, MAST3, NACC1, CDH8, ASGR1, ZSCAN29, CDK5R1, CCDC157, DLG3, TNFSF9, YPEL2, PPP2R1A, ZNF134, TP53RK, RTL9, PISD, MED9, CCDC47, GPI, TULP2, CHRNA3, DNAJC5, CABYR, PDYN, GTPBP3, FOXK2, ARMCX3, IRGQ, PRSS8, DUS1L, LRFN5, PTGES3L, CTXN1, ZNF592, KLF16, PNPLA3, EARS2, ZFP3, PRR36, ZNF681, CCDC106, CHP2, KLK10, SEPTIN3, PRR15L, CRABP1, TIAM1, RHBDL1, NEFH, ESCO1, RUSF1, HS3ST2, PHLDB3, CACNB1, APC2, SSTR2, GTSE1, MYBBP1A, SULF2, L1CAM, PIP4K2B, ZNF778, THOC5, EFL1, ZNF587B, SIRPA, FGF22, RNF24, ZNF540, ADAD2, MSL3, USP31, HAUS2, MRM3, USP9Y, SLC9A6, EEF2, ACYP1, SLC12A5, FAAH2, NBR1, NRIP1, EIF1AX, FRMPD4, NFE2L1, DESI1, MEI1, GEMIN4, CD226, PPP1R37, ELAVL3, ZNF57, RHOXF1, IGLON5, ZSCAN1, CD99L2, ARMCX1, KCNJ14, ZNF267, BTBD3, ICAM5, TGFBR3L, PPP1R9B, DLGAP4, VAC14, SYN3, FOXRED2, KLHL22, ATP2A3, TIMP2, DACT3, PACSIN2, ADCY9, JPT1
Column: elife-70779-fig8-data2.xlsx-Raw_enrichment_results-Unnamed_1638
Caption: of the adjusted p-value of each term. See also Figure 8—source data 1 and **Figure 8—source data 2**  Enrichment results of the genes in the consensus module (colored ‘turquoise’)

Genes (118): ZNF512B, USP25, SIPA1L3, RTL9, LYPD5, IGLON5, ZGLP1, KCNB1, TMEM255A, KRABD5, WDR24, PALM, ZNF653, THOC5, RASGRF1, COG1, SLC35D4, DDX3Y, TGFBR3L, WFDC1, ZNF575, TRIM72, PI4KA, CYTH2, GGA3, RAI1, HUNK, CERK, USP31, TIMM22, STK35, ADRA1D, RAB40B, CHRNA5, SAMM50, ACBD4, UNC13A, GH1, TP53RK, UBE2G1, STAC2, RPS6KA3, YBX2, SREBF2, FANCM, ZNF726, NDUFAF5, ALOX15, SEC14L6, TXNDC11, EPN3, PRKCB, PDCD2L, HAS1, ZNF551, ASIC2, ZXDB, ELAVL1, ZMYM3, RUNDC1, CPEB1, PNMA3, NFE2L1, ZBTB7A, ALPK3, LASP1, TLE6, TRPC5, HAUS2, FGF13, LARGE1, UBFD1, MCOLN1, SULF2, PIK3R2, DNASE1L1, PDYN, FRMPD4, ARMCX2, MEI1, CBX8, CORO7, ZNF610, PRPS2, TTLL1, NIPSNAP1, STRN4, CPNE7, ESRRB, DHDH, CLTC, RTTN, ZNF814, TMEM62, CALB2, UBE2Z, CSNK1G2, ZNF521, TUBGCP4, EARS2, PLK5, ARL4D, EPN1, SNAPC2, TCF20, ZNF77, DEPDC5, SLC25A23, IER2, ZNF544, NKPD1, NDRG3, NUP88, BEAN1, GLOD4, CACNG2, FASN, TP53TG3D
Column: elife-70779-fig8-data2.xlsx-Raw_enrichment_results-Unnamed_1639
Caption: of the adjusted p-value of each term. See also Figure 8—source data 1 and **Figure 8—source data 2**  Enrichment results of the genes in the consensus module (colored ‘turquoise’)

Genes (117): SAMD10, MEAK7, FBXL16, RMC1, MDGA2, NEURL4, MAP1S, PRNP, C1GALT1C1, NIPSNAP1, STK35, MIS18A, CACNG3, UBE2Z, TLE5, YWHAH, NNAT, ZSCAN1, CRB3, CTXN1, PLXDC1, MYBBP1A, TP53BP1, GRB2, SCN4A, SERPIND1, AFF2, ZNF30, PTRH2, MCAT, PARVB, TMEM132E, CNKSR2, TAF4B, PVALB, SREBF2, UTY, AP3B2, MRM3, TAFA5, IRF2BPL, SULF2, PTGIS, TNFRSF13C, VSIG10L, TOM1, VAT1, KCNB1, TMEM62, RPAIN, CACNA1G, ZNF441, FKRP, PHOSPHO1, NHSL2, SLC35E4, ANKRD34C, SPATA2L, SNAPC2, FDX2, DPF1, EARS2, BLOC1S3, TRPC5, FBXL20, CHRNA3, PHLPP2, BEX5, ZNF528, PNMA6A, DNAJA3, C19orf12, CHODL, NF2, CBX4, GLRA2, HTR2C, RRP7A, CCNDBP1, ARHGEF9, UBFD1, ZNF235, ZSCAN5B, BTBD2, TMC2, ANKRD24, DUSP3, ZNF154, ZNF267, TOM1L2, PYDC1, TBCD, RAB3A, REXO1, CBLN2, CAMSAP3, DCTN5, ZSCAN22, ADAMTS10, XRCC1, ABR, GDI1, RAB37, ZNF615, CSNK1D, SULT2B1, ZC3H7A, PLPPR3, NTRK3, CACNA1A, VPS35, GLTPD2, MACROD2, HEXIM1, LHB, PRPS2, CMTM1
Column: elife-70779-fig8-data2.xlsx-Raw_enrichment_results-Unnamed_1640
Caption: of the adjusted p-value of each term. See also Figure 8—source data 1 and **Figure 8—source data 2**  Enrichment results of the genes in the consensus module (colored ‘turquoise’)

Genes (120): ERCC2, USP10, IRGQ, NLGN2, CABP7, ATP2B3, RFPL2, HTR2C, NCAM2, FADS6, DCTN5, MINK1, ZSCAN5A, NOP56, NXPH3, ZNF878, ELAVL1, CA4, QTGAL, MPPED1, RSL1D1, CD99L2, INSL3, NF2, DET1, ARHGAP35, ZSCAN29, ZSCAN18, AP3D1, CCNDBP1, NBR1, KLF16, KCTD17, PSMD7, ALG12, GID4, ZNF843, MAP1A, SPHK2, ZNF671, URB1, ORC6, ZSWIM4, MED16, TMSB4Y, CLEC4G, PITPNM3, FOXK2, LRRC37A3, VSTM2L, CDIP1, EVPL, DNAAF2, PDE4A, KCNB1, ZNF28, TCEA2, MCAT, CTXN1, GRIA3, ZNF830, RTL6, CHP2, ANKRD29, ALOX15, GNA11, PHOSPHO1, AP1S2, SPINT2, LIN7B, GNG13, RTL5, OSBP2, SMIM45, SNAP29, CCNE1, NETO1, HAS1, SLC23A2, CRK, CIPC, PRR36, PTGIS, KLHL34, RASGRF1, MPP3, PPP2R1A, TIMM22, AMER1, B4GALT5, PALM3, ZNF180, UBL4A, CA10, ZNF426, WDR44, HEXIM2, PCSK2, TP53TG3D, ZKSCAN2, CACNB1, FXYD7, TMSB15A, UBFD1, NEUROD2, TUBB4A, RASD2, KCTD1, CMTM4, GPRASP1, SHD, TBC1D16, ZNF584, HOMER2, CELF5, TNFRSF13C, PDE4C, FANCA, TMED3, TRAPPC2
Column: elife-70779-fig8-data2.xlsx-Raw_enrichment_results-Unnamed_1641
Caption: of the adjusted p-value of each term. See also Figure 8—source data 1 and **Figure 8—source data 2**  Enrichment results of the genes in the consensus module (colored ‘turquoise’)

Genes (119): NXPH3, SSBP4, ZNF324B, CDKN2D, TCP10L, PALM3, BFSP1, LYPD5, EIF4ENIF1, CACNA1H, SGSH, TMEM191C, ZNF582, C17orf107, OPRL1, CABP7, RGS9, TOM1L1, MESP1, BTBD1, PGAP3, GLRA2, PTGR3, SPOP, TTC39C, NUP50, DMKN, ARMCX5, PRKACA, PNCK, DKC1, MOV10L1, ZNF468, CATSPERG, TNFSF9, CHP2, STAC2, MGRN1, MPP2, APP, LIG3, TSHZ3, ARL4D, KLHDC2, ZDHHC22, TUBGCP4, ZNF563, MAST3, FMNL1, ZSCAN29, ZNF329, KCTD2, ZNF610, PTPRA, CDS2, CDH2, WDR44, MBTPS2, HDIP1, R3HDM4, SLC35G6, GABRQ, ZCCHC12, ZC4H2, DBP, TTLL12, GLTPD2, FZR1, HS3ST4, CELF5, RAB40B, GGN, APPBP2, KIAA0753, DCTN5, TTI1, GLG1, FBXO31, ELAVL1, CA7, SEPTIN3, RBBP7, ADAMTS10, POLR1G, CSNK1G2, PVR, SLC43A2, RUSF1, PRR36, VPS35, CRK, C19orf73, ANKRD34C, GPRASP2, BCAS4, MINAR1, PPIP5K1, TGFBR3L, DCAF12L2, CITED1, ZNF562, NPAS1, ZNF649, FOXRED2, SULT4A1, SYN3, SPIRE2, GSPT1, DRG2, PRKCB, ZNF587B, SSTR3, JSRP1, ADCYAP1, RNF215, FSD1, KDM5D, B4GALT5, GALR2
Column: elife-70779-fig8-data2.xlsx-Raw_enrichment_results-Unnamed_1642
Caption: of the adjusted p-value of each term. See also Figure 8—source data 1 and **Figure 8—source data 2**  Enrichment results of the genes in the consensus module (colored ‘turquoise’)

Genes (119): SLC35E4, BBC3, TOMM40, SLC43A2, NETO2, RNF157, MAP3K14, ZNF814, LARGE1, SHISA9, ZNF324, JPH3, FZR1, PNPLA5, ADNP, PRKCB, BCAS3, COX11, PSMD3, CKMT1B, ZNF222, GALR1, SPATA2, CACNG3, CACNG5, SPRED3, GCAT, ADAMTS10, LPIN2, GNG7, TMED3, PDZD4, SNAPC2, CHP2, SPOP, TCF25, PANX2, GAREM1, ZNF615, SMARCA1, UBE2L3, YWHAH, ZC3H12B, CACNG2, SLC26A11, ZCCHC12, TUBGCP4, ZNF544, ORC6, NSDHL, ZNF528, KDM8, AVP, KAT14, ARMC7, DHPS, TGFBR3L, ZNF667, TMEM63C, TP53BP1, PTCHD1, CABYR, MCOLN1, MPPED1, KRABD5, LOC122526780, SIRAL2, SLC16A2, TCF20, ADGRL1, RAD51D, GPRASP1, CHGB, SLC17A7, DUSP3, MFSD12, GLYR1, PRKACA, UPK1A, PIN1, REPS2, MESP2, ARNT2, ANKRD27, AP3D1, TM6SF1, ADAT1, GPRASP3, GNRH2, ADAMTS5, FAM117A, YIPF2, PGRMC1, FUT1, SYNJ1, RRAD, TBCD, TPSB2, ZNF317, RILP, MPP1, SLC32A1, ZNF845, KISS1R, FOSB, MPND, LOC102724594, POLR2A, MINK1, VCPKMT, SYAP1, LSM12, CAMTA2, PIK3R2, MYO15A, FBXL20, ELL, GGN, CCDC157
Column: elife-70779-fig8-data2.xlsx-Raw_enrichment_results-Unnamed_1643
Caption: of the adjusted p-value of each term. See also Figure 8—source data 1 and **Figure 8—source data 2**  Enrichment results of the genes in the consensus module (colored ‘turquoise’)

Genes (119): QTGAL, MSL1, PRKCB, AR, ZNF285, RPA1, TAF4B, UBE2I, KCNG2, BCAS4, GTSE1, POLR3F, TRMT6, SCAF1, OSBP2, DNASE1L1, ZKSCAN2, GSG1L, ZSCAN2, NAGPA, TULP2, SYN3, VAT1L, DENND6B, G6PC3, SLC1A6, PROSER3, UBXN6, RAB3A, ZNF468, ZNF584, THOP1, CTXN1, GDPGP1, FBXW9, ANGPTL6, ZFY, RBBP7, CACNG3, AVP, MOCS3, GPRASP2, MAP1A, PVALB, METTL2A, RILP, MRTFB, TP53BP1, CACNG4, NGB, REX1BD, ITFG1, SPRED3, FAM117A, ZNF562, OCRL, SLC9A5, RWDD2B, RYR1, ALKBH5, CDKL1, UBOX5, RNF215, NRIP1, NLE1, ZNF267, JPT1, NKRF, CRHR1, RRP7A, PRPSAP1, PGRMC1, SNAPC2, TJP3, ZFP28, ZSCAN1, CTU2, MFSD12, PNMA3, DLGAP1, RLIM, ZBTB45, SULT4A1, GALR3, ADGRL1, PNPLA3, BEX1, NEUROD2, HDIP1, CAMSAP3, OPA3, ZNF331, KAT7, ASXL3, HLF, MPP3, CEMIP, TOM1, SENP3, IFNAR1, CLPTM1, PPP2R1A, MINAR1, ZFP3, MAPK1, TIMM29, C17orf107, NHS, ACTR5, ACOT9, MEIS3, POLR2E, LINGO3, MED31, ZNF317, STRC, TDRD12, MC1R, ENDOV
Column: elife-70779-fig8-data2.xlsx-Raw_enrichment_results-Unnamed_1644
Caption: of the adjusted p-value of each term. See also Figure 8—source data 1 and **Figure 8—source data 2**  Enrichment results of the genes in the consensus module (colored ‘turquoise’)

Genes (119): ALG1, MAST1, RYR1, KCNG1, MMD, ZNF470, ATP6AP1, NHS, SLC66A2, TLK2, SHFL, SPPL2C, MIEF2, DMWD, SSTR3, HDAC5, BAIAP3, RAPGEFL1, MCAT, PJA1, CERK, ZNF774, TLNRD1, ZNF592, PARN, XPNPEP2, ZNF554, RTN4RL1, PPM1F, MYADM, CBARP, ANKRD54, CACNG3, SBK1, UBOX5, ADCYAP1, KAT7, GGA3, KCTD1, NEXMIF, ZSCAN18, PNMA6A, CTXN1, CACNG1, NPTX1, NUP88, TMEM59L, MATK, DRG1, SMARCA4, RBBP9, CLEC4G, CAMTA2, CAPN12, STEEP1, UBE2O, PRMT1, C17orf100, GPRASP3, RASD2, ZNF180, VPS35, PACSIN2, RPA1, PPP6R2, EPB41L3, ZNF845, PDE4C, CDYL2, PHKB, DHDH, ELAVL1, PIP5K1C, FXR2, SEC14L4, ZNF610, ZNF132, BMP2, PNPLA5, SAMM50, RAI2, AP2B1, DIRAS1, SLC8A2, USP25, ICAM5, PPP1R16B, SLC1A6, FAAP24, PGAP3, NOL4, PPP1R37, TMED8, SEMA6B, MAP1A, NETO2, ARNT2, CKMT1A, ATL1, AKAP8, ADNP, TIAM1, CDT1, FASTKD5, LARGE1, PDK3, LRRC36, HS3ST4, SEPTIN6, RNF128, SLC5A3, ZCCHC3, MPP2, TUBB3, ITGA3, OR7D2, NPHS1, ZKSCAN2, PPIP5K1
Column: elife-70779-fig8-data2.xlsx-Raw_enrichment_results-Unnamed_1645
Caption: of the adjusted p-value of each term. See also Figure 8—source data 1 and **Figure 8—source data 2**  Enrichment results of the genes in the consensus module (colored ‘turquoise’)

Genes (120): LPIN2, EIF3L, NIN, ZFR2, NKPD1, TAFA5, ALPK3, HS3ST4, CRTC1, CKMT1B, PNMA6F, SLC24A3, ZDHHC15, ZFP3, KIRREL2, TIPE1, WIZ, ITGA3, ZNF556, LZTS3, DYNLT3, PVR, ORC6, BAIAP2, MYPOP, EIF4ENIF1, SBF1, PRPS1, CDH2, NOG, CPT1C, CAPN12, FASTKD5, BEX1, GGNBP2, DEF8, NKRF, SGSM2, HUNK, MCAT, WIPF2, FOXRED2, MAPRE2, SPC24, DDX3Y, ZGLP1, SSBP4, KPTN, RASD2, NALF2, HNRNPL, AKAP8, MATK, ASGR1, CYGB, SCML2, TMX4, PNPLA3, RPAIN, ZNF528, ZKSCAN2, ANGPTL6, ZNF544, NUP50, CENPN, PSMD3, ZNF554, TMEM200C, MAPT, ZNF835, LONP2, HROB, SHBG, SACK1D, CACNG7, NRSN2, CEMIP, METTL22, NOMO1, ZNF280B, CHODL, LHB, UPF3B, ELAVL1, STARD5, CBFA2T3, TTLL12, LSM12, WDR76, GRB2, TVP23B, SEC14L6, CALR, RTN4RL1, ITFG1, ZNF559-ZNF177, ZNF317, UTP14A, UNC45A, PRR36, ELFN2, PDK2, SULT1A2, HSD11B2, RBFA, GPATCH1, KDM8, KPNA2, KCNG1, ZNF324B, MBOAT7, DOP1B, SAMD15, MOCS3, GDI1, PPIP5K1, UNKL, EFNA2, CYB561, ATP9A
Column: elife-70779-fig8-data2.xlsx-Raw_enrichment_results-Unnamed_1646
Caption: of the adjusted p-value of each term. See also Figure 8—source data 1 and **Figure 8—source data 2**  Enrichment results of the genes in the consensus module (colored ‘turquoise’)

Genes (117): ACE, SULT4A1, MAGEE2, KCNG1, PITPNM3, ADNP2, LRFN3, TRIM69, RCCD1, ABHD12B, RNF113A, PHKB, ASB16, HS3ST4, PDE4A, LIN7B, UTY, ABAT, ZNF57, PISD, RHOXF1, SACK1G, KDM8, N4BP1, TRIB3, AP2A1, MXRA7, NAA20, SIRAL2, LZTS3, INO80C, ZNF28, PDXDC1, AP1M1, FOXRED2, HNRNPL, DHRS11, HOMER3, CMIP, ZNF426, BAIAP2L2, SLC35E4, NOVA2, AHSA1, UBL4A, TSPAN7, STRC, PARVB, ZFR2, MOV10L1, MNT, OR7D2, ATP2B3, PEG3, BLOC1S3, TOMM40, DLG4, TGFBR3L, MEX3B, ICAM5, CHD3, WIZ, ZNF324, AKAIN1, MSL1, PTPRS, ADAMTS10, NCAM2, SIM2, PDK2, SULT1A1, DGKE, CDKL5, MIS18A, EVPL, CACNG8, CYP24A1, TTLL12, NAPA, CACNG2, PTPRM, PLCB1, CLCN7, ATCAY, G6PC3, NUP88, NTRK3, LRP3, RAD23A, APC2, DDRGK1, CKMT1B, ZNF778, CDC6, GSG1L, ATP9A, ELL, TOP1, MAPK8IP2, ARSG, FSCN2, SAMD14, ATP6V0D1, STARD5, LRFN1, SLC25A14, GNAZ, LENG9, SGSM2, NSF, B4GALT6, PDXP, HDIP1, DLG3, ZNF653, TSC22D3, ZSCAN22
Column: elife-70779-fig8-data2.xlsx-Raw_enrichment_results-Unnamed_1647
Caption: of the adjusted p-value of each term. See also Figure 8—source data 1 and **Figure 8—source data 2**  Enrichment results of the genes in the consensus module (colored ‘turquoise’)

Genes (118): URB1, KCNH6, SHANK3, IER2, KCNAB3, KDM8, GSG1L, RPAIN, TMEM255A, G6PD, CSNK2A1, HDAC5, DOK5, AP1M1, EPS15L1, GPI, REXO1, KCNJ4, C19orf73, RAPGEFL1, COG1, MAP7D2, ZNF41, CRNKL1, TMUB2, SUGP2, WNT3, MEX3B, DET1, PDZD4, CBLN1, ZCCHC18, ADISSP, TINCR, ACSL4, ANKRD54, PNPLA5, SORD, PAK5, RAP1GAP2, PRC1, HLCS, ZNF541, RRN3, ZGLP1, EIF4ENIF1, PDHA1, ZNF468, ATCAY, NMRK2, STK26, MRM1, XYLT2, DEPDC5, DDRGK1, ZMYM3, JMJD6, CDH13, B9D1, ZNF77, ALKBH1, MARK4, SLC39A6, NLRP2, CKMT1A, PIN1, ZNF473, BCR, ATP9A, ZNF426, LONP2, NETO2, C2CD4C, EIF3C, MPPED1, STRC, TRIM9, GEMIN7, YBX2, DBNDD1, SELENOV, SNAPC2, GALR2, ZNF304, SHISAL1, APP, ZNF584, SYNE4, ZFP64, ZBTB45, ATRX, EPB41L3, KIAA0753, CPNE7, AKAP1, ARHGDIA, KRT23, GAREM1, PANX2, ZNF317, PPP5C, CDKN2D, SBK1, SAMD14, GTSE1, MBOAT7, MNT, ECSIT, PTPRT, CTCF, PVALB, MAPK8IP3, RAB12, REX1BD, FBXO27, EFL1, RHOXF1, TMEM186
Column: elife-70779-fig8-data2.xlsx-Raw_enrichment_results-Unnamed_1648
Caption: of the adjusted p-value of each term. See also Figure 8—source data 1 and **Figure 8—source data 2**  Enrichment results of the genes in the consensus module (colored ‘turquoise’)

Genes (118): VPS33B, PPFIA3, SYN1, DUSP14, EPS15L1, EPN3, CPEB1, C1GALT1C1, SYNJ1, SULT4A1, SRXN1, SLC35E1, CTXN1, ZSWIM9, OR7D2, LOC122526780, HROB, N4BP1, MESP1, GARIN5A, RTL6, ADAMTS5, TLE6, ZNF749, DNASE1L1, DNAAF9, ZNF845, MOCOS, GNG2, RTL9, CBLN4, FANCA, HEATR3, CARM1, CACNA1A, EEF2, WDR76, DUOX2, PMM2, NECAB2, PLCXD1, RNF112, SULT1A2, BOLA2, KLF16, HS6ST2, LRFN1, CKMT1A, GSG1L, ZNF69, PPP1R9B, PDE4A, CARMIL2, EIF1AX, DOC2B, PHKB, SAFB, DOK5, ZNF132, TMEM255A, CDC25B, MFSD11, KRT17, TBC1D22A, CRTC1, LENG9, CCDC47, MTCL1, ALKBH6, VPREB3, RNF157, BMERB1, ZCCHC3, EPS8L1, SHFL, EIF3L, YWHAH, SRSF6, PDCD2L, ARMC6, WIPF2, RAB37, TMPRSS6, RNF128, PNMA8C, MYADML2, SBK1, TMEM200C, PAFAH1B1, RPRML, ZNF562, CYP24A1, ERCC2, SSTR3, PITPNM3, ALOXE3, PISD, P2RX5, ATXN7L3, PGK1, SHC2, PPP1R37, DENND6B, NRXN3, IKBKG, PNPLA3, EPX, EFL1, INSM1, ANKEF1, DYRK1A, SH3KBP1, NHSL2, NEURL4, DNAL4, DYRK1B, FAHD1, ASXL3
Column: elife-70779-fig8-data2.xlsx-Raw_enrichment_results-Unnamed_1649
Caption: of the adjusted p-value of each term. See also Figure 8—source data 1 and **Figure 8—source data 2**  Enrichment results of the genes in the consensus module (colored ‘turquoise’)

Genes (116): CBLN4, NRSN2, USP7, TMEM143, TBC1D8B, YIPF2, SV2B, KLHL34, TXNDC16, MESP2, CAMKK1, DCX, PNPLA3, FHOD3, LONP2, AP3B2, ATP6AP1, L3MBTL1, ZBTB7A, TIMM50, PRR14L, NOL4, TSPOAP1, HAP1, SCRT2, PARD6A, SAMM50, NLRP2, WDR76, SLC38A8, LIAT1, MED31, ICAM5, ASB16, CDC25B, ZSWIM4, RPS6KA3, POLR1G, AURKA, ZNF563, RWDD2B, CBX6, ZNF30, C1GALT1C1, SEL1L, HPRT1, SPIRE2, MADCAM1, SBK1, SLC25A42, AP5S1, SLC2A11, NKPD1, GRIA3, PDXP, AKAP10, RUNDC3A, FADS6, RAP1GAP2, PSMC4, CBLN1, KIAA0753, CSNK1G2, TRIM69, HSD11B1L, RALBP1, ELK1, MYADM, SLC35E1, ZNF772, NUP50, SLC16A8, CACNA1G, RPS6KA6, TBC1D3L, ZNF324B, MEIOB, PRPSAP1, PIN1, XYLT2, CDKN2D, HOMER3, GH1, SCAF1, PNMA8A, RFPL2, ASPDH, TLE5, PTPRM, ZNF529, ABCC1, ZNF562, ASMTL, TK1, TNK1, MED26, IFNAR1, ELAVL1, TAFA5, CDC6, SULT1A4, SBF1, SULT1A2, TOX3, EIF3C, NAPB, DKC1, CPEB1, SYT5, RTL5, HES7, NPEPPS, RAC3, SHF, SNAP25, PRDM15
Column: elife-70779-fig8-data2.xlsx-Raw_enrichment_results-Unnamed_1650
Caption: of the adjusted p-value of each term. See also Figure 8—source data 1 and **Figure 8—source data 2**  Enrichment results of the genes in the consensus module (colored ‘turquoise’)

Genes (116): PORCN, NOMO3, PNMA8B, VAMP2, CABIN1, BLOC1S3, CELF4, MAPK8IP2, ATP2A3, RAB12, PRKCG, TRIB3, CREB3L3, SYNDIG1, PANK2, USP22, SORD, FOSB, CSTF1, GART, PPP6R1, YJEFN3, SAMM50, VAPA, GDPGP1, PALM3, TFF3, SCN4A, KCTD2, MTMR4, CITED1, INO80C, CCT8, MLLT1, MED31, SYNGR3, ZNF780B, TCF25, NPIPB12, FBXW9, AURKA, KPNB1, CBX7, FXYD7, HDX, ZNF382, SELENOV, BRCC3, MED26, PIN1, VPS53, HEATR3, TRIM69, MOSPD1, PRMT1, FLRT2, AP3B2, XIAP, TOX2, KRT23, UBE2O, ZNF549, GFOD2, PTCHD1, GP6, PGS1, SYNGR4, GNA11, NLGN2, TMEM38A, RTL6, BOLA2, ZGLP1, BTBD2, CA10, BAIAP2L2, SULT1A2, LRRC4B, GCAT, ADAMTS10, TMUB2, GPR137C, HCN2, CNKSR2, HAPSTR1, SYN3, ST8SIA2, ASMT, FAM110A, N4BP1, C17orf100, GRIA3, EPN3, DEPDC5, RPGRIP1L, ALG12, HTR2C, ACLY, HOMER2, P2RX5, SHFL, GDI1, ISM1, ZNF324, MBTPS1, SUGP2, FAM171A2, AFG2B, TIMM29, CARM1, ANKRD24, DUS1L, TSC22D3, SULT1A1, GPR179, SIRAL2
Column: elife-70779-fig8-data2.xlsx-Raw_enrichment_results-Unnamed_1651
Caption: of the adjusted p-value of each term. See also Figure 8—source data 1 and **Figure 8—source data 2**  Enrichment results of the genes in the consensus module (colored ‘turquoise’)

Genes (115): EPS8L1, FAM174B, CSNK2A1, DCAF12L2, GALC, CSTF1, GDAP1L1, EIF3C, POLRMT, ZNF774, PAK3, KRT17, SHANK3, RAB39B, RTL8B, LARGE1, SLC35G6, TOM1L1, APMAP, EIF2S3, XIAP, IL13RA2, BRSK1, RSPO4, ZNF780A, ZNF385C, PANX2, ZNF829, UBE2G1, ARMC7, SULT1A4, AP3D1, SIRAL2, SIN3B, ZGLP1, KLHL34, RIT2, SLC37A1, CACNG8, MC1R, MAZ, FTO, SLC5A3, CELF5, TNPO2, ATXN7L3, TMEM38A, SYT3, RTL6, SHD, ARSF, CBLN1, LRRC37A3, KCNJ12, SHFL, THAP11, HOMER2, SORD, ANKRD54, CACNA1G, ZNF416, GNPNAT1, UBL4A, SLC30A4, ARMC6, RNF24, CAMKK1, TMEM184B, SYNGR1, GRIK1, TIMP2, ZNF711, HSDL1, PDE4A, PRKACA, SMARCA4, SULT1A1, CERK, DUOX2, PFAS, CPT1C, ADORA2A, CALM3, PSPN, EBP, C17orf100, ERCC2, PPM1E, DMKN, GRIN2D, ASGR1, ANKRD24, ZBTB45, MEIOC, BTBD1, EPOP, RAE1, NAPG, OPA3, GEMIN4, NTHL1, ZNF317, PABPC1L2A, EID2B, CYGB, CSNK1D, GRIN2A, TOX3, YIPF2, TBKBP1, MOCOS, YWHAH, MACROD2, MTCL1, CILP2
Column: elife-70779-fig8-data2.xlsx-Raw_enrichment_results-Unnamed_1652
Caption: of the adjusted p-value of each term. See also Figure 8—source data 1 and **Figure 8—source data 2**  Enrichment results of the genes in the consensus module (colored ‘turquoise’)

Genes (117): SMIM10L2B, FHOD3, G6PD, COX11, KCNE2, SPATA7, SLC16A2, UPK1A, FITM2, RALBP1, OCEL1, LRRC28, STS, UPB1, RGS9, MAP3K10, ENTPD6, CA10, SHF, PIP4K2B, RANGRF, DACT3, MRPL10, SPC24, AP2A1, JSRP1, DUOX2, JPT1, IL11, TUBB3, GNAO1, DCAF12L2, MBOAT7, TIMM29, TMLHE, FDX2, SHD, TM6SF1, SIN3B, POLR2A, FAM209B, KCNH4, GLOD4, CANT1, SMARCA1, POLR1G, RAE1, PPP1R12C, ZCCHC3, RUNDC3A, HAP1, SRXN1, QPCTL, SLC25A41, BTBD1, EDC4, BOLA2, RPGRIP1L, FZR1, ZIK1, TRIM37, ANGPTL6, NPIPA7, NOS2, MGAT3, KCNJ4, CTXN2, PKD1, PCSK2, SYT4, DENND6B, PDK3, DIAPH2, ASGR1, SPNS2, PLCXD1, RTBDN, KLHL13, TBC1D25, TRPC5, ADGRL1, WDR4, FOXK2, SHANK1, HUNK, KCNJ14, ZNF559-ZNF177, ADRA1D, EIF3C, DYRK1B, SLC25A42, TBC1D22A, PBX4, ATP2A3, ZNF875, UNC45A, CDKN2D, TOM1, EIF3L, JMJD6, TMEM74B, NPIPB12, FGF22, BMP4, MBTPS2, NUP50, GTSE1, PMEPA1, TVP23A, RFPL2, GNAL, FSD1, ADAM11, HEATR3, DLG4, PRRT2, ADAD2
Column: elife-70779-fig8-data2.xlsx-Raw_enrichment_results-Unnamed_1653
Caption: of the adjusted p-value of each term. See also Figure 8—source data 1 and **Figure 8—source data 2**  Enrichment results of the genes in the consensus module (colored ‘turquoise’)

Genes (116): LINGO3, DDX28, SYT5, PYGB, LENG9, NDEL1, RLIM, CHAF1B, FOSB, SENP3, PIN1, TOX3, CDIPT, CSTF2, LANCL3, MPND, TTC9B, TTC8, MFSD12, LASP1, EFTUD2, PMEPA1, VAPA, CACNG5, SMG8, RBFOX2, ACLY, TAFA5, RAB40B, GGA3, UBE2G1, SP6, EIF2S3, CERK, SULT1A4, SLC12A1, RAB3D, MIS18A, BORCS8, CYTH2, MAPK8IP2, MAST1, SMARCA4, AMFR, MAZ, FAM171A2, SLC16A8, SYN3, RAB26, YBX2, UBE2S, CELF4, LYSMD4, ZNF546, PIM2, SIRAL2, TM6SF1, CDKN3, CHMP1B, POLR3F, RAE1, NRSN2, ATP6V0A1, DEF8, FTO, ZNF530, BABAM1, MYBBP1A, PALM, SPRY3, PROSER3, DMWD, SLC25A23, TTPAL, SCRT2, WDR44, ICAM5, STS, PKNOX1, RCCD1, HLF, ZNF14, SHF, SETBP1, BOLA2, GRK3, C20orf202, SMIM10L2A, CARM1, NPIPA9, IKBKG, SHROOM2, ZSCAN2, OCRL, HTR2C, AFG2B, CLEC16A, NPTXR, STRN4, KLK5, SMARCA1, MRM3, PRNP, ZNF473, WFDC1, FSD1, CBX8, ZNF569, MFSD11, MIEF1, RAB22A, AKAP8, PDE4A, TOM1L1, OCEL1, NLK
Column: elife-70779-fig8-data2.xlsx-Raw_enrichment_results-Unnamed_1654
Caption: of the adjusted p-value of each term. See also Figure 8—source data 1 and **Figure 8—source data 2**  Enrichment results of the genes in the consensus module (colored ‘turquoise’)

Genes (115): CALR, ALG12, PRRT2, TDP1, MN1, OTUD5, TBCD, COASY, GNAO1, KLK7, GCH1, PPP6R1, MPND, SPC24, CBX4, XK, ZNF134, VAPB, TMPRSS9, SHANK3, CASKIN1, SLC30A4, NLRP2, ZGLP1, MPPE1, COX11, PNPO, ZNF592, NEURL4, FXR2, ZCCHC12, MEIOC, SMARCA4, FAM110A, TAFA5, ZFY, NPHS1, BAIAP2L2, UBXN6, PMEPA1, ZNF385C, DHX40, ZSCAN2, TRIB3, DKC1, ABHD8, CBX6, URB1, FKRP, SHFL, NAPG, CDKN2D, OCRL, SNPH, FOXRED2, ZNF628, ZNF682, NUDT21, OPA3, NEXMIF, ZNF570, FGF13, MGAT5B, TMEM97, KLHL13, SLC23A2, TRMT2B, ARK2N, DBNDD1, NPIPB12, SHROOM2, WIZ, GTSE1, XPNPEP2, RMI2, DUT, AFG2B, NMT1, KCNC3, SEZ6L2, ESRP2, RIT2, PIP5K1C, RBBP9, CCNP, PDK3, PLPPR2, MMD, EVPL, LMTK3, TIMM22, U2AF1, YJEFN3, MYPOP, MISP, ZNF780B, CACNG4, SULT1A4, PRC1, CERS3, SERINC3, LASP1NB, RASD2, RAB22A, HLCS, GINS1, TUBB4A, JOSD1, SPNS2, RPGRIP1L, MEAK7, MRTFA, MYH10, ALOX15, HCCS
Column: elife-70779-fig8-data2.xlsx-Raw_enrichment_results-Unnamed_1655
Caption: of the adjusted p-value of each term. See also Figure 8—source data 1 and **Figure 8—source data 2**  Enrichment results of the genes in the consensus module (colored ‘turquoise’)

Genes (114): MCHR1, KLK10, PITPNB, ACBD4, USP10, PGRMC1, CLTC, CHGB, FDX2, AMFR, GALR2, MLST8, KCND1, SULT2B1, MAZ, GLTPD2, SEMA6B, CTXN2, PRR15L, GNAS, KCNK15, CACNG1, WDHD1, MLX, ZNF551, NOG, GNG7, KCNH4, CILP2, MOV10L1, NPAS1, CLCN4, GARIN5A, RAD23A, SNN, ELAVL3, PLPPR3, GTPBP3, RAB3D, UTP14A, SYT4, PLPPR2, TAB3, PLD3, PPP5C, JOSD1, BRSK1, CSNK2A1, RCVRN, TK1, OGFOD1, CDIPT, RSPO4, DMWD, TNFSF9, ANGPTL6, DDA1, DBF4B, SLC30A4, PSMC1, RRP1B, QTGAL, TBC1D16, TTC3, EPS15L1, VMA12, DYNLT3, ZNF714, DOC2B, CRK, CARM1, ZDHHC15, ARK2C, RAB39B, IFNAR1, NPIPB12, TNK1, HLF, COPS2, FOXRED2, VPS33B, RDH13, CBX7, ZNF780A, KIRREL2, MSL3, MAGEC3, MCTS2, CCDC106, RAB22A, ALG12, TJP3, MYBBP1A, CACNG2, AFG3L2, FTO, CACNB1, ALPK3, ASB7, KCTD13, DNAL4, SHBG, GDE1, ACR, FKBP1A, GNAL, SEC23B, CDS2, WDR44, ZNF592, CERK, UBXN6, TIMM8A, PLA2G15
Column: elife-70779-fig8-data2.xlsx-Raw_enrichment_results-Unnamed_1656
Caption: of the adjusted p-value of each term. See also Figure 8—source data 1 and **Figure 8—source data 2**  Enrichment results of the genes in the consensus module (colored ‘turquoise’)

Paper: PMC9005191 (part 126 of 167)
